Paper: PMC11344258
Gene lists read by software from the paper's tables and supplementary files (Rummagene). Names were converted to human gene symbols, whatever the organism studied; row order is not kept.

Column: DataSheet_1.pdf-0-Target_gene
Genes (20): ACE SLC12A2 SLC12A1 CACNA2D2 CACNA1D CACNB2 ADRB1 CACNB1 CACNB3 CACNA1A CACNA1S AGTR2 ADRB2 CACNB4 AGTR1 CACNA1C SLC12A3 CACNA1H CACNG1 CACNA2D1
